Paper: PMC3233727
Gene lists read by software from the paper's tables and supplementary files (Rummagene). Names were converted to human gene symbols, whatever the organism studied; row order is not kept.

Column: v1.xml-Table_5-Gene
Genes (21): ACO1, CDKN2A, CDKN2B, IFNA1, IFNA10, IFNA14, IFNA16, IFNA17, IFNA2, IFNA21, IFNA5, IFNA6, IFNA8, IFNB1, IFNE, IFNK, IFNW1, KLHL9, MTAP, PLAA, TUSC1
